Gene lists read by software from the paper's tables and supplementary files (Rummagene). Names were converted to human gene symbols, whatever the organism studied; row order is not kept.

Genes (87): AFAP1L2, AGPAT2, ALDH3B2, ANGPT1, ANKRD9, ANXA1, AP1S2, AVPI1, BAIAP2, BAIAP2L2, BBC3, BIRC7, CDH3, CDK14, CLN6, CYBRD1, DIPK1B, DIPK1C, DLL3, ELK3, EPS8, FN3K, FNDC10, FZD9, GAS2L3, GDPD5, GMPR, GOLGA7B, GPM6B, GSTP1, GYPC, HAGHL, HES6, HMCN1, HSD17B14, IGSF8, IRX6, ITGA6, ITGB3, KCNAB2, KCNIP3, KCTD12, LGI3, MACROD1, MFSD12, MGAT5B, MMP16, MMP17, MSRB2, NAXE, NFE2L3, NQO1, NT5M, OCA2, OSGIN1, PAEP, PCDH7, PLP1, PMAIP1, PNMA6A, RAB3A, RAP1GAP, REEP6, RENBP, RESF1, RHOBTB3, RND3, RPP25, RTN4R, SACK1H, SCARB1, SDC2, SFRP1, SHC4, SLC27A3, SLC45A2, SLC7A4, SLC7A8, SPP1, TPPP, TPRN, TRIM2, TSPAN10, TUBB4A, UBL3, ZEB1, ZNF703
Column: Table2.docx-0-Gene_Type

Paper: PMC12355379
